Paper: PMC10210411 (part 3 of 7)
Gene lists read by software from the paper's tables and supplementary files (Rummagene). Names were converted to human gene symbols, whatever the organism studied; row order is not kept.

Column: 13058_2023_1627_MOESM5_ESM.xlsx-HR_HER2-_Stages_I-III-hgnc_symbol
Genes (2040): A1CF, A2M, A2ML1, AADAC, AAMDC, AARS1, AATF, ABCA4, ABCA6, ABCB9, ABCD4, ABHD17C, ABHD2, ACADL, ACAN, ACAT1, ACBD5, ACBD6, ACD, ACE2, ACER1, ACER3, ACO2, ACOT13, ACOT7, ACOX2, ACP3, ACR, ACSM3, ACSM5, ACTA1, ACTA2, ACTC1, ACTG2, ACTL6B, ACTN2, ACTN3, ACVR1C, ACY3, ADAM12, ADAM23, ADAMTS16, ADAMTS18, ADAMTS2, ADAMTS5, ADAMTS8, ADAMTSL4, ADARB2, ADAT1, ADCK5, ADCY8, ADCYAP1, ADD3, ADGB, ADGRE3, ADH1A, ADH1B, ADH1C, ADH4, ADIPOQ, ADK, ADNP2, AFP, AGER, AGMO, AGPAT2, AGRP, AGT, AIFM3, AK5, AKAP12, AKR1B15, AKR1C4, ALB, ALDH1A1, ALDH1A2, ALDH1A3, ALDH1L1, ALDH2, ALDH3A1, ALDH3B1, ALDOB, ALG1, ALOX12B, ALOXE3, ALPL, ALX4, AMELX, AMFR, AMMECR1L, ANGPT4, ANK1, ANKFN1, ANKK1, ANKRD33B, ANKRD36C, ANKRD62, ANKZF1, ANO6, ANO7, ANXA13, ANXA7, ANXA8L1, AOC3, AOPEP, AP3B2, AP3S1, APLF, APOA1, APOA2, APOB, AQP11, AQP4, AQP7, ARC, AREG, ARHGAP1, ARHGAP10, ARHGAP18, ARHGAP20, ARHGAP28, ARHGAP36, ARHGAP6, ARHGAP8, ARHGAP9, ARHGDIG, ARHGEF26, ARK2N, ARL8A, ARMC3, ARMCX4, ART4, ARX, ASB11, ASB4, ASCC2, ASGR2, ASIC1, ASIC2, ASIC4, ASNS, ASPG, ASPRV1, ASRGL1, ASXL3, ATAT1, ATF4, ATG16L2, ATMIN, ATP11B, ATP13A3, ATP1A2, ATP1B1, ATP2B1, ATP6V0A1, ATP6V0D2, ATP6V0E1, ATP6V1B1, ATP6V1E2, ATP8A1, ATRX, ATXN10, AZU1, B3GAT1, B3GNT3, BACH2, BAG1, BAG3, BAIAP2, BBOF1, BCAN, BCAT2, BCHE, BCL2L14, BCLAF3, BEGAIN, BEST3, BFSP2, BHLHE22, BHMT, BHMT2, BICD1, BIN1, BIRC7, BLVRA, BMP3, BMP5, BMP8B, BNC2, BOC, BPI, BRK1, BROX, BRSK2, BTBD18, BTBD7, BTBD9, BTG2, C11orf16, C14orf119, C14orf180, C14orf39, C16orf96, C17orf100, C18orf32, C1GALT1, C1QL1, C1orf167, C1orf35, C2CD4A, C2CD4C, C3, C4BPA, C4BPB, C5, C6orf62, C7orf25, C8orf34, CA1, CA2, CA3, CA4, CA5A, CACNA1A, CACNA1H, CACNA2D3, CACYBP, CADPS, CALD1, CAMK2A, CAMK2B, CAMP, CAPN2, CAPN3, CAPN5, CAPNS2, CAPSL, CARMIL1, CASK, CASQ1, CASQ2, CATSPERB, CBLN2, CBR3, CBX1, CBX3, CCDC141, CCDC146, CCDC169-SOHLH2, CCDC175, CCDC178, CCDC185, CCDC198, CCDC43, CCDC6, CCDC60, CCDC62, CCDC78, CCIN, CCL27, CCL3L1, CCNI2, CCNO, CCNT1, CCR6, CD1A, CD1B, CD22, CD300LG, CD36, CDA, CDC14A, CDC20B, CDH17, CDH19, CDH2, CDH24, CDH7, CDHR1, CDHR4, CDIP1, CDK2AP1, CDK6, CDKL4, CDO1, CDYL2, CEACAM1, CEACAM16, CEACAM21, CEACAM4, CEACAM5, CELSR2, CEP85, CERK, CERS3, CETN2, CFAP126, CFAP299, CFAP47, CFAP69, CFAP73, CFAP77, CFB, CFDP1, CFH, CFI, CFL2, CGB5, CGN, CHAC1, CHADL, CHCHD2, CHGA, CHGB, CHKA, CHMP7, CHN1, CHRNA1, CHRNA2, CHRNA9, CHRNB2, CHST11, CHST13, CHST3, CIART, CIDEA, CIDEB, CIDEC, CIITA, CIMIP2A, CINP, CIROZ, CKM, CLCN1, CLCN3, CLCNKB, CLDN11, CLEC18A, CLEC18C, CLEC3A, CLGN, CLIC2, CLNS1A, CLRN1, CLTRN, CLVS1, CMTM8, CMYA5, CNBP, CNIH4, CNKSR3, CNN1, CNOT1, CNOT12, CNTD1, CNTN5, CNTN6, CNTNAP4, COBLL1, COG2, COG8, COL11A2, COL23A1, COL28A1, COL2A1, COL4A3, COL4A4, COL9A1, COL9A3, COLEC12, COMMD4, COPS9, COX20, COX4I1, COX4I2, COX6A2, CPA6, CPAMD8, CPEB2, CPEB4, CPED1, CPOX, CPS1, CPT1B, CPT1C, CPXM1, CR1, CRACR2A, CRB2, CREB1, CRELD1, CRHR2, CRISP2, CRLF1, CROCC, CRYBG3, CRYGN, CSDC2, CSF2RB, CSMD3, CSPG4, CSRP3, CST1, CST2, CSTA, CTAGE9, CTCF, CTSA, CTSK, CTTN, CUBN, CWH43, CXCL11, CXCL13, CXCR1, CXCR2, CXorf58, CYB5B, CYB5R2, CYB5R3, CYFIP2, CYP17A1, CYP26B1, CYP2A6, CYP2A7, CYP2B6, CYP2C18, CYP2C19, CYP2C8, CYP2C9, CYP3A4, CYP3A43, CYP4Z1, CYTH3, DAAM2, DAB1, DAPL1, DARS2, DBX2, DCAF12, DCAF4, DCANP1, DCC, DCDC2, DCLK2, DCSTAMP, DCT, DDAH2, DDIT4L, DDX52, DDX53, DEMA1, DENND1B, DENND2B, DENND2C, DEPDC7, DES, DGKI, DHFR2, DHPS, DHRS12, DHX8, DIPK2A, DIRAS1, DISP2, DLEU7, DLK1, DMBT1, DMGDH, DMKN, DMRTA1, DMTN, DNAAF11, DNAAF19, DNAAF3, DNAAF5, DNAAF9, DNAH3, DNAJB5, DNAJC19, DNAL4, DNASE1L1, DNPH1, DOCK1, DOP1B, DPEP3, DPYS, DPYSL5, DRC1, DRC11, DRC12, DRC8, DRD1, DSC1, DSCAM, DSG3, DTX2, DUS2, DUS4L, DUSP12, DUSP23, DYDC2, DYNC1I1, DYNC1I2, DYRK4, DYSF, E2F2, EAF1, ECEL1, ECH1, ECRG4, EDAR, EDEM1, EDN1, EFEMP1, EFHC2, EFR3A, EGFLAM, EGR2, EGR3, EHHADH, EHMT2, EIF3CL, ELAVL2, ELF2, ELMOD1, ELOVL4, EML6, EMSY, ENC1, ENKUR, ENO3, ENOX1, ENPEP, ENPP3, ENPP7, ENTPD3, EPB41L1, EPCAM, EPHA1, EPHA3, EPHX3, EPS8, EQTN, EREG, ERN2, ERP29, ESRRG, ETF1, ETFDH, EXTL1, EYA2, EYA3, F2, F2RL1, F7, F8A1, F8A2, F8A3, FAAH2, FABP4, FADD, FAHD1, FAIM, FAM117B, FAM124A, FAM131B, FAM13C, FAM163A, FAM167B, FAM171B, FAM177B, FAM180B, FAM181B, FAM187A, FAM209A, FAM20A, FAM234B, FAM241B, FAM25A, FAM3D, FAM47A, FAM86B1, FAN1, FARP1, FAT3, FAT4, FAXDC2, FBP2, FBXO28, FBXO32, FBXO39, FBXO42, FBXO7, FBXW10B, FBXW12, FCER1A, FCF1, FCGR3B, FCN2, FCRLB, FERMT2, FEZ2, FGB, FGD4, FGD5, FGF9, FGFBP1, FGFBP2, FGG, FHIP1A, FIBCD1, FILIP1, FITM1, FKBP3, FLG, FLG2, FLNC, FMC1-LUC7L2, FMNL2, FMO1, FMO3, FNDC4, FOLH1, FOSL1, FOXC2, FOXN4, FRG1, FRG2B, FRMD1, FRMD6, FRRS1, FRRS1L, FSAF1, FSCN3, FTCD, FTO, FUOM, FURIN, FUT1, FUT6, FXYD5, FZD1, FZD9, G0S2, G6PC3, GABARAPL1, GABARAPL2, GABRA2, GABRE, GAL3ST1, GALK1, GALNT10, GALNT12, GALNT13, GALNT17, GALNT4, GALNT5, GARIN2, GAS2L2, GATB, GATM, GBP6, GDA, GDE1, GDF9, GDPD2, GDPD4, GEMIN5, GGA2, GGT5, GINM1, GJA1, GJB4, GJB6, GK5, GLCE, GLIPR2, GLRA3, GLRX2, GLYAT, GLYATL2, GMPR2, GNAT3, GNG2, GNG7, GOLGA6A, GOLGA6B, GOLGA6L10, GOLGA6L19, GOLGA6L9, GOLGA8A, GP5, GPAM, GPAT2, GPATCH2, GPD1, GPER1, GPHRB, GPIHBP1, GPN3, GPR12, GPR137C, GPR139, GPR15, GPR157, GPR18, GPR75, GPR82, GPRIN3, GPX2, GRAMD1B, GRAMD1C, GRAMD2B, GRAMD4, GRB14, GRIA1, GRIK1, GRIN2D, GRIP1, GRM2, GRM5, GRM7, GSC, GSDMA, GSDME, GSTA1, GSTA3, GSTM5, GTF2IRD2, GXYLT2, GYPC, GYS2, H2AB1, H2AZ2, H2BC14, H3-3A, H3-7, H3C6, H4C14, HABP2, HACE1, HAL, HAND2, HAP1, HAPLN1, HAVCR1, HBA1, HBA2, HBB, HBG2, HDC, HEBP2, HECW2, HEMGN, HEPACAM, HEXA, HEY2, HHATL, HIBADH, HILPDA, HKDC1, HLA-DPA1, HLA-DQB2, HLTF, HMG20B, HMGA2, HNMT, HNRNPH2, HOMEZ, HOPX, HOXA2, HOXA4, HOXB13, HOXB6, HOXB7, HOXB8, HOXD8, HP, HPGD, HPRT1, HPS3, HPSE2, HPX, HR, HRC, HRNR, HS2ST1, HS3ST1, HS3ST4, HS3ST6, HSD11B1, HSD17B13, HSDL1, HSF5, HSH2D, HSPA13, HSPA1A, HSPB8, HTRA3, HTRA4, HYAL4, HYLS1, IAH1, IARS2, ICA1, ID4, IDI1, IER2, IER5, IFFO2, IFI6, IFIT1B, IFT27, IFT52, IFT70A, IGF2BP1, IGFALS, IGHMBP2, IGSF1, IGSF11, IKBKG, IL11RA, IL13RA1, IL17B, IL17RB, IL17REL, IL1R1, IL1RAPL1, IL1RN, IL20RB, IL22RA1, IL22RA2, IL34, IL37, IMPACT, INHBB, INKA2, INSC, INSYN2A, INTS4, IP6K3, IPO9, IQCE, IQCJ, IQSEC2, IQSEC3, IRAG1, IRF4, IRS4, IRX6, ISG15, ISG20, IST1, ITGB3, ITIH1, ITIH2, ITIH3, ITIH4, ITIH6, ITPR1, ITPR2, ITPRIPL2, ITSN2, IYD, IZUMO1, JAM3, JCHAIN, KANSL1L, KAT6A, KCNA6, KCNB1, KCNB2, KCNC2, KCND2, KCNG2, KCNG3, KCNH6, KCNJ12, KCNK13, KCNK5, KCNK7, KCNS1, KCNS2, KCNT2, KCTD10, KCTD12, KCTD16, KCTD17, KCTD21, KCTD4, KDM2A, KDM4A, KDM6B, KEL, KERA, KIAA0408, KIAA1210, KIF12, KLB, KLC2, KLF1, KLHDC7B, KLHL12, KLHL14, KLHL15, KLHL30, KLHL32, KLHL35, KLHL41, KLK10, KLK12, KLK13, KLK14, KLK4, KREMEN1, KRT10, KRT12, KRT13, KRT2, KRT32, KRT4, KRT40, KRT72, KRT73, KRT75, KRT77, KRTDAP, KY, LACC1, LACTB, LAMA3, LAMB1, LAMB4, LAMTOR2, LARS2, LAYN, LBP, LCTL, LDB3, LDLRAP1, LENG8, LEP, LETM2, LGALS3, LGALS4, LGALS7, LGALS7B, LGALSL, LGI1, LGI2, LGR5, LGR6, LHCGR, LHFPL4, LILRB4, LIMCH1, LIMD2, LIMS3, LIPE, LIPK, LIPM, LIPN, LIX1, LMO7, LMOD1, LMOD2, LMOD3, LOC102724197, LONRF3, LOXL1, LOXL3, LPA, LPAR4, LPIN2, LPL, LRCH2, LRMDA, LRP1, LRP10, LRP1B, LRRC14B, LRRC2, LRRC31, LRRC32, LRRC37A, LRRC37A3, LRRC37B, LRRC39, LRRC43, LRRC46, LRRC7, LRRC71, LRRFIP2, LRRIQ3, LRRIQ4, LRRN1, LRRN2, LRRTM4, LRTM1, LSM5, LTBP1, LTF, LTO1, LURAP1L, LY6H, LYL1, LYPLAL1, LYRM4, MAB21L1, MACC1, MACO1, MAD2L2, MAEA, MAEL, MAGEB17, MAGI2, MALSU1, MALT1, MAN1A1, MAN1C1, MAN2B2, MAP1LC3A, MAP1LC3B, MAP2K3, MAP2K4, MAP3K15, MAP3K9, MAP6, MAP7D1, MAP7D2, MAPK4, MAPK8, MAPK8IP2, MAST4, MATK, MATN4, MB, MBNL3, MBTPS1, MCCC1, MCF2, MCTS1, MECOM, MED13L, MEDAG, MEIOC, MEIS2, MELTF, MERTK, MESP1, METTL13, MIA2, MICAL2, MIEN1, MIF4GD, MIGA2, MINDY1, MIOX, MIPEP, MITF, MIXL1, MLANA, MLC1, MLIP, MLXIPL, MLYCD, MMAB, MMP10, MMP27, MOK, MOSPD2, MPIG6B, MPPED1, MRAP, MRGPRD, MROH9, MRPL10, MRPL22, MRPL45, MRPS14, MRPS17, MRPS25, MRPS7, MRS2, MS4A4A, MS4A8, MSH5, MSRB2, MT1F, MT1M, MTG2, MTMR11, MTPAP, MTRES1, MTRFR, MTUS2, MTX2, MUC2, MUC4, MUC5AC, MUC6, MXD1, MYBPC2, MYBPH, MYCL, MYH1, MYH13, MYH15, MYH2, MYH3, MYH4, MYH7, MYL11, MYL3, MYL4, MYL9, MYLK, MYLK2, MYO10, MYO16, MYO18B, MYO1C, MYO1D, MYO1H, MYO3A, MYO3B, MYOCD, MYOG, MYOM3, MYOT, MYOZ1, MYOZ2, MYPN, MYRFL, NAA20, NAAA, NAIP, NALCN, NALF1, NANP, NAPG, NAPSA, NARS2, NAT2, NBPF14, NBPF20, NCEH1, NCF1, NCKAP5L, NCR3LG1, NDEL1, NDNF, NDST4, NDUFA6, NDUFAB1, NDUFC2, NEB, NECAB1, NEDD8, NEFH, NEK6, NELL2, NEXN, NFATC1, NFKBIL1, NFKBIZ, NFYB, NFYC, NHERF4, NHS, NID1, NID2, NIM1K, NIN, NINJ1, NIPAL2, NIPAL4, NIT1, NKAP, NLRP1, NLRP14, NME4, NMRAL1, NMRK2, NOCT, NOD2, NOL12, NOL7, NOMO3, NOS1, NOS2, NOTCH2, NOTCH4, NPAS3, NPC1L1, NPC2, NPIPA2, NPIPA3, NPIPB15, NPIPB8, NPIPB9, NPR3, NPTX1, NR1H3, NR2F1, NR2F2, NR4A1, NR4A3, NRAP, NRBP1, NRIP1, NRTN, NRXN2, NSD3, NSF, NT5M, NTHL1, NTN3, NTPCR, NTS, NUCKS1, NUDCD2, NUDCD3, NUDT12, NUDT8, NUDT9, NUTM2E, NUTM2F, NWD2, NXF1, NYAP2, ODAD3, OGFOD1, OLAH, OLFM4, OLFML2B, OPN4, OR1B1, OR1K1, OR1L1, OR1L3, OR1L4, OR1L8, OR1N1, OR1N2, OR1Q1, OR2A1, OR2A4, OR2A7, OR2AE1, OR2B2, OR2B6, OR52I1, OR52N5, OR5C1, ORM2, OSBP2, OSTM1, OTUB2, OVCH1, OXA1L, OXCT2, OXTR, P2RX2, P2RX6, P2RY4, P3H1, P4HA1, PADI3, PAGR1, PAK4, PAK5, PALB2, PALLD, PAPOLB, PAPPA2, PAPSS1, PAPSS2, PARP2, PARP6, PAXIP1, PBLD, PBX2, PCBD1, PCCA, PCDH10, PCDH11X, PCDH8, PCDHA12, PCDHAC2, PCDHB11, PCDHGA2, PCDHGA3, PCGF3, PCP2, PCP4, PCSK1N, PCSK9, PDE1A, PDE3B, PDE5A, PDK1, PDLIM5, PDLIM7, PDZRN3, PDZRN4, PEAK3, PEBP4, PEPD, PEX5L, PFKFB1, PFKFB3, PGA3, PGA4, PGBD4, PGC, PGF, PGLYRP3, PGLYRP4, PGRMC1, PHAX, PHGDH, PHGR1, PHLDB1, PHOSPHO1, PHYHIP, PHYHIPL, PI15, PI16, PI3, PIERCE1, PIGC, PIGL, PIGR, PIK3R6, PIM3, PIN4, PINLYP, PJVK, PLA2G4A, PLA2G4C, PLA2G4E, PLAC1, PLAG1, PLCB1, PLEKHG7, PLG, PLIN1, PLIN4, PLK2, PLLP, PLP1, PLPP6, PLXDC1, PLXNA3, PM20D1, PNCK, PNMA2, PNPLA1, PNPO, POC1A, POGK, POGLUT3, POLDIP3, POLR2A, POLR2J3, POM121, POP4, POPDC2, POPDC3, POTEB2, POU2AF1, POU2AF3, POU6F2, PPARG, PPARGC1A, PPBP, PPFIA1, PPFIA2, PPFIA4, PPIL3, PPIL4, PPM1H, PPM1K, PPP1R15A, PPP1R1A, PPP1R1C, PPP1R3B, PPP2R5A, PPT2, PRAP1, PRB4, PRG2, PRG4, PRICKLE1, PRKCA, PRKCE, PRKCG, PRMT7, PRMT8, PROC, PROS1, PROZ, PRR16, PRR29, PRR4, PRRC2A, PRRT2, PRRT4, PRSS55, PRUNE2, PRXL2A, PSAPL1, PSG8, PSMC3IP, PSME3, PSPH, PTAR1, PTGDR, PTGES2, PTGES3, PTGFRN, PTGS2, PTHLH, PTP4A1, PTPN21, PTPRM, PTPRQ, PTPRR, PVALB, PVRIG, PXDC1, PXDNL, PXMP2, PYDC1, QPRT, QRICH2, RAB15, RAB18, RAB20, RAB36, RAB39A, RAB39B, RAB3GAP2, RAB3IP, RAB4B, RAD51B, RAET1E, RAET1G, RAF1, RALA, RALGAPA2, RAMAC, RAP1GDS1, RARB, RARRES2, RASA4B, RASAL2, RASD2, RASGRF2, RASGRP3, RBM12, RBM14, RBM34, RBMS3, RBMX2, RCC1L, RCSD1, RDH16, RELL2, RELN, RENBP, REXO4, RFLNA, RFPL1, RFWD3, RFX2, RFX6, RFX8, RGPD1, RGS20, RGS22, RGS6, RGS7BP, RGS9, RHCE, RHCG, RHNO1, RHOBTB1, RIMBP3B, RIN2, RIOX2, RIPOR3, RLF, RNF144A, RNF181, RNF19A, RNF39, ROPN1L, RORA, RORB, ROS1, RP9, RPH3AL, RPL10, RPL21, RPL26L1, RPL32, RPL35, RPL36, RPS16, RPS18, RPS26, RPS27, RPS6KA5, RPS6KL1, RPS9, RRAD, RRAS, RSF1, RSPH9, RSRP1, RTL9, RTN1, RTN4IP1, RTN4RL2, RUBCNL, RUNDC3A, RUNX2, RXRB, RXRG, RYR1, S100B, SAA4, SACK1C, SAMD13, SAMD4A, SAPCD1, SAXO2, SAXO4, SBF2, SBSN, SCEL, SCG3, SCG5, SCGB3A1, SCGB3A2, SCIMP, SCIN, SCMH1, SCN1A, SCN2A, SCN7A, SCN9A, SCRN2, SCTR, SDCBP2, SDE2, SDHA, SDHC, SDK2, SDS, SEBOX, SEC11C, SEC14L6, SEC61G, SEC63, SECTM1, SEMA3D, SEMA5A, SEMA6C, SEMA6D, SERAC1, SERHL2, SERPINA10, SERPINA12, SERPINB4, SERPINC1, SERPINF2, SERPING1, SERPINH1, SERPINI2, SESN3, SFRP4, SFTPA1, SFTPB, SFXN1, SGCA, SGCE, SGK2, SGMS1, SGPL1, SH2D1B, SH2D3C, SH2D4B, SH3BGRL, SH3BP4, SH3KBP1, SHC3, SHC4, SHMT1, SIAH2, SIGLEC12, SIK1, SIM1, SIRAL2, SKIC2, SKP1, SLC13A3, SLC14A1, SLC15A1, SLC17A7, SLC17A9, SLC18A2, SLC19A3, SLC1A6, SLC22A1, SLC22A16, SLC22A3, SLC22A7, SLC23A3, SLC24A4, SLC25A14, SLC25A25, SLC25A37, SLC26A2, SLC26A5, SLC27A2, SLC28A3, SLC29A3, SLC2A12, SLC2A14, SLC2A2, SLC2A4, SLC30A1, SLC30A8, SLC35D1, SLC35F1, SLC35F4, SLC37A3, SLC38A6, SLC38A7, SLC39A2, SLC39A3, SLC39A4, SLC40A1, SLC43A3, SLC49A4, SLC4A1, SLC4A10, SLC4A4, SLC4A9, SLC51B, SLC5A5, SLC6A1, SLC71A1, SLC7A10, SLC7A11, SLC7A14, SLC7A2, SLC7A3, SLC7A5, SLC7A6, SLC7A6OS, SLC9A4, SLCO1A2, SLCO1C1, SLIT1, SLIT2, SLITRK2, SLITRK5, SLURP1, SLX4IP, SMCO3, SMG8, SMIM12, SMIM17, SMIM19, SMN2, SMTN, SMTNL1, SMTNL2, SMYD1, SNAI1, SNCA, SNORC, SNRPD3, SNRPE, SNTG2, SNX13, SNX15, SNX32, SOAT2, SOBP, SOCS2, SOHLH2, SORBS1, SOX2, SOX7, SOX8, SOX9, SPANXB1, SPATA17, SPATA31A7, SPATA31C1, SPATA31C2, SPATA6L, SPEN, SPG21, SPINK1, SPINK4, SPINK5, SPIRE2, SPMIP3, SPPL3, SPRY1, SPTB, SRP9, SRPX, SRRM1, SRRM3, SSTR2, ST3GAL2, ST6GALNAC4, ST8SIA6, STAC3, STARD13, STC1, STEAP1, STEAP2, STEAP4, STIM1, STK10, STK11, STK32A, STK32B, STK39, STK40, STKLD1, STON1-GTF2A1L, STPG2, STRBP, STRIP1, STRN3, STX6, STXBP5L, SULT1C3, SULT1E1, SUMF1, SUMO1, SUN1, SUSD1, SUSD2, SUSD4, SUSD5, SUSD6, SV2C, SVEP1, SYBU, SYCE1, SYNPO2L, SYPL2, SYT5, TACC1, TACR1, TACR3, TADA1, TADA3, TAGLN, TAL1, TANGO6, TARDBP, TAS2R42, TAS2R43, TASOR2, TBKBP1, TBX10, TBX2, TBX20, TC2N, TCAP, TCEANC, TDP2, TDRD9, TEAD3, TEKT4, TENM2, TENT4B, TENT5C, TERF2, TERF2IP, TESC, TEX11, TEX15, TEX55, TFB2M, TFE3, TFR2, TG, TGFBR3L, TGM1, TGM5, TH, THAP10, THAP12, THEM5, THRSP, TIGD7, TIMM17A, TIMM17B, TIMP4, TINAGL1, TIPE2, TIPRL, TLCD2, TLDC2, TLN2, TM4SF19, TMC7, TMCC1, TMCO1, TMED10, TMEFF1, TMEM100, TMEM101, TMEM108, TMEM130, TMEM132A, TMEM132E, TMEM14A, TMEM14B, TMEM150C, TMEM163, TMEM171, TMEM178B, TMEM200A, TMEM220, TMEM236, TMEM254, TMEM37, TMEM38A, TMEM42, TMEM45A, TMEM9, TMEM92, TMPRSS11A, TMPRSS11D, TMPRSS11E, TMPRSS11F, TMPRSS6, TMPRSS9, TNFRSF11B, TNFRSF21, TNFRSF9, TNFSF10, TNNC1, TNNC2, TNNI1, TNNT3, TNP1, TNS1, TNS3, TOMM7, TOX4, TP53INP1, TPCN2, TPM1, TPSG1, TRAP1, TRAPPC6B, TRARG1, TRDN, TRIM2, TRIM27, TRIM34, TRIM37, TRIM5, TRIM54, TRIM63, TRPC3, TRPC4, TRPM4, TRPV6, TRUB1, TSLP, TSNAX, TSPAN15, TSPAN4, TSPAN5, TSPAN7, TSR3, TTC12, TTC21B, TTC38, TTC39C, TTC7B, TTLL11, TTLL6, TTN, TTPA, TUBA3E, TUBGCP4, TVP23C, TWIST2, TXNRD3, TYR, U2AF1L4, UBE2T, UBIAD1, UBL4A, UBR4, UCP3, UFC1, UGT1A7, UGT1A8, UGT2B11, UGT2B17, UGT2B7, UGT3A2, UNC13A, UNC45B, UNC80, UPK1A, UPK2, UQCC4, UROC1, USH1C, USP10, USP32, USP34, USP35, USP50, USP51, UTP25, UVRAG, VAMP4, VARS1, VARS2, VAX2, VBP1, VCAN, VCL, VCX3B, VEGFD, VGLL1, VGLL3, VKORC1L1, VNN2, VPS41, VPS4A, VRK3, VSIG8, VSTM2L, VTCN1, VTN, VWA3A, VWA3B, VWA5B1, VWA7, WASF2, WDR27, WDR45B, WDR47, WDR49, WDR72, WDR93, WEE1, WFDC10B, WFDC13, WFDC5, WHR1, WNT16, WNT5A, WNT6, WSB1, WWP2, XIAP, XKR9, XKRX, XPR1, XRRA1, XYLT1, YAP1, YEATS4, YOD1, YRDC, ZBBX, ZBTB10, ZBTB40, ZBTB41, ZBTB43, ZC2HC1A, ZC3H18, ZC3HAV1, ZCCHC18, ZCCHC7, ZDHHC11B, ZDHHC2, ZDHHC21, ZER1, ZFP1, ZFP92, ZFX, ZHX3, ZIC5, ZMAT4, ZNF101, ZNF107, ZNF18, ZNF205, ZNF23, ZNF276, ZNF285, ZNF311, ZNF365, ZNF385B, ZNF407, ZNF417, ZNF438, ZNF44, ZNF468, ZNF474, ZNF485, ZNF536, ZNF541, ZNF575, ZNF600, ZNF641, ZNF708, ZNF728, ZNF738, ZNF770, ZNF816, ZNF816-ZNF321P, ZNRF2, ZSCAN16, ZSWIM6, ZYX, ZZZ3
